Source: Rummagene, which extracts columns of genes from supplementary tables. Genes are given as human symbols even where the study used another organism, and not in the table's order.

Genes (5): HNRNPH3, PTBP1, ACO1, LRPPRC, FUBP1
Column: 12967_2024_5793_MOESM1_ESM.docx-0-Gene_name

Paper: PMC11536555
